Paper: PMC11189391
Source: Rummagene, which extracts columns of genes from supplementary tables. Genes are given as human symbols even where the study used another organism, and not in the table's order.

Column: 41597_2024_3444_MOESM1_ESM.pdf-6-Unnamed_0
Genes (8): RPS13, RPS15, RPS16, RPS17, RPS18, RPS19, RPS20, RPS21
